Paper: PMC10843195
Gene lists read by software from the paper's tables and supplementary files (Rummagene). Names were converted to human gene symbols, whatever the organism studied; row order is not kept.

Column: ganc-15-234.nxml-Table_2-Marker
Genes (31): BMP4, BMP6, BMP7, COL15A1, COL1A1, COL28A1, COL3A1, COL6A1, COL6A3, COL6A5, DKK1, GDF2, GLUL, GPC3, INHBC, JPT1, LUM, MMP19, MMP2, MMP3, MMP7, MMP8, MSTN, PKM, RAN, RSPO3, SMAD2, SMAD3, TGFBR3, THBS2, VWF
